Paper: PMC6149999
Gene lists read by software from the paper's tables and supplementary files (Rummagene). Names were converted to human gene symbols, whatever the organism studied; row order is not kept.

Column: molecules-22-02027.nxml--Repeat_Location
Caption: Proteins affected by repeat expansion mutations are listed in **Table 1**  Major characteristics of genes with pathological repeat expansions and proteins they encodeHOXD13HFGSCCDHPECCHSXLMR + GHDXLMRBPEISOPMDKCNN3HDL2HDDRPLASBMASCA1SCA2SCA3SCA6SCA7SCA17PPP2R2BFXMR, FXTASFRA12A MRFRAXE MRC9ALS/FTDFRDADM2SCA10SCA36FECDDM1SCA8 eEPM1
Genes (29): AFF2 AR ARX ATN1 ATXN1 ATXN10 ATXN2 ATXN3 ATXN7 ATXN8 C9orf72 CACNA1A CSTB DIP2B DMPK FMR1 FOXL2 FXN HOXA13 HTT JPH3 NOP56 PABPN1 PHOX2B RUNX2 SOX3 TBP TCF4 ZIC2

Column: molecules-22-02027.nxml--Gene
Genes (24): AR ATN1 ATXN1 ATXN10 ATXN3 ATXN7 CACNA1A CNBP COL8A2 CSTB DLG3 DMPK FXN HOXD13 HTT JPH3 KCNN3 NOP56 PABPN1 PHOX2B PPP2R2B RUNX2 TBP TWNK
